Paper: PMC10046335
Gene lists read by software from the paper's tables and supplementary files (Rummagene). Names were converted to human gene symbols, whatever the organism studied; row order is not kept.

Column: cancers-15-01727.nxml--Genomic_Alteration
Genes (5): AKT1 ESR1 ERBB2 PTEN PIK3CA
